Source: Rummagene, which extracts columns of genes from supplementary tables. Genes are given as human symbols even where the study used another organism, and not in the table's order.

Genes (33): ADAM12 ADARB1 ARB2A BSN C8orf34 CHST3 COL11A1 DCC EXD3 GABRB2 GBA1 ILRUN IP6K3 JADE2 JAKMIP3 KNTC1 LANCL1 MAML3 MIPOL1 MLLT10 MRPS21 NUDT12 PRMT2IP PTPRC RERG RHOA SMAD3 SON SOX5 SPOCK2 TCF4 TMEM59L TRAPPC2L
Column: painreports-10-e1218.nxml-Table_1-Gene

Genes (13): BSN COL11A1 DCC ILRUN JADE2 MAML3 MIPOL1 MLLT10 PTPRC RERG SMAD3 SOX5 SPOCK2
Column: painreports-10-e1218.nxml-Table_2-Gene

Genes (11): COL11A1 CPS1 ECM1 GPX1 LANCL1 MRPS21 PRPF3 PTPRC RHOA TARS2 TCTA
Column: painreports-10-e1218-s001.pdf-0-Gene

Genes (11): AMIGO3 AMT APEH BSN DAG1 GMPPB IP6K1 MST1 NICN1 RNF123 UBA7
Column: painreports-10-e1218-s001.pdf-1-Unnamed_0

Genes (10): CAMKV GNAT1 MAML3 MON1A MST1R RBM5 RBM6 SEMA3F SLC39A8 SPON2
Column: painreports-10-e1218-s001.pdf-2-TRAIP

Genes (20): ARB2A BLTP3A C8orf34 EGFL8 EXD3 GABRB2 GSDMC ILRUN IP6K3 JADE2 KCNH2 MKRN1 MTX3 NUDT12 PACSIN1 POU5F2 RNF5 SKIDA1 SNRPC UQCC2
Column: painreports-10-e1218-s001.pdf-3-FNIP2

Genes (15): ADAM12 CHST3 CKAP5 CLIP1 DPYSL4 FOXA1 JAKMIP3 KNTC1 LRP4 MIPOL1 PACS1 RERG RSRC2 SOX5 SPOCK2
Column: painreports-10-e1218-s001.pdf-4-MLLT10

Genes (17): ADARB1 APOE CRLF1 DCC GSS MYH7B MYPOP NTHL1 PRMT2IP SMAD3 SON TCF4 TMEM59L TOMM40 TRAPPC2L TRPC4AP TSC2
Column: painreports-10-e1218-s001.pdf-5-Unnamed_0

Paper: PMC11671072
